Source: Rummagene, which extracts columns of genes from supplementary tables. Genes are given as human symbols even where the study used another organism, and not in the table's order.

Genes (6): BTLA, CD19, CD40, CTLA4, HLA-DRA, NCAM1
Column: JEM_20191369.nxml--Protein_name
Caption: and B Differences were characterized by linear mixed model analysis, with results listed in **Table 1**  Protein profiling in circulating lymphocytesCD152CD56CD45ROCD279CD272CD19HLA-DRACD40

Genes (7): BTLA, CD19, CD40, CTLA4, HLA-DRA, NCAM1, PDCD1
Column: JEM_20191369.nxml--CD_name
Caption: and B Differences were characterized by linear mixed model analysis, with results listed in **Table 1**  Protein profiling in circulating lymphocytesCD152CD56CD45ROCD279CD272CD19HLA-DRACD40

Paper: PMC7336310
